Paper: PMC10257725
Gene lists read by software from the paper's tables and supplementary files (Rummagene). Names were converted to human gene symbols, whatever the organism studied; row order is not kept.

Column: 41467_2023_39247_MOESM3_ESM.xlsx-Supplementary_Data_15-Supplementary_Data_15_199_Mendelian_neuromuscular_disease_genes_included_in_the_Invitae_Comprehensive_NMD_panel
Caption: (protein-truncating (PTV), missense, or synonymous), and further on deleteriousness score for missense variants (Fig. **1**)  Supplementary Data 1-19
Genes (199): ABHD5, ACAD9, ACADM, ACADVL, ACTA1, ADSS1, AGK, AGL, AGRN, AHCY, ALDOA, ALG14, ALG2, AMACR, AMPD1, ANO5, ATP1A2, ATP2A1, ATP7B, B3GALNT2, B4GAT1, BAG3, BIN1, C1QBP, CACNA1S, CASQ1, CAV3, CCDC78, CFL2, CHAT, CHCHD10, CHKB, CHRNA1, CHRNB1, CHRND, CLCN1, CNTN1, COL12A1, COL13A1, COL6A1, COL6A2, COL6A3, COLQ, COQ2, COQ4, COQ7, COQ8A, COQ9, COX15, COX20, COX6B1, CPT1A, CPT2, CRPPA, CRYAB, CTDP1, DAG1, DES, DGUOK, DNA2, DNAJB6, DNM2, DPAGT1, DPM1, DPM2, DPM3, DYSF, ENO3, ETFA, ETFB, ETFDH, FBXL4, FKBP14, FKRP, FLAD1, GATM, GBE1, GFER, GMPPB, GNE, GOSR2, GYG1, GYS1, HACD1, HADH, HADHA, HADHB, HMBS, HNRNPA2B1, HNRNPDL, ISCU, ITGA7, KBTBD13, KCNJ2, KLHL40, KLHL41, KLHL9, LAMA2, LAMB2, LARGE1, LDB3, LDHA, LIMS2, LMNA, LMOD3, LPIN1, LRP4, MAN2B1, MAP3K20, MATR3, MCM3AP, MEGF10, MGME1, MICU1, MPV17, MTMR14, MUSK, MYH2, MYH3, MYH7, MYL2, MYO18B, MYOT, MYPN, OPA1, OPA3, ORAI1, PDSS2, PFKM, PGAM2, PHKB, PLEC, PNPLA2, PNPLA8, POGLUT1, POLG, POLG2, POMGNT1, POMGNT2, POMK, POMT1, POMT2, PREPL, PUS1, PYGM, PYROXD1, RBCK1, RNASEH1, RRM2B, RXYLT1, RYR1, SCN4A, SGCA, SGCB, SGCD, SGCG, SIL1, SLC16A1, SLC18A3, SLC22A5, SLC25A20, SLC25A3, SLC25A32, SLC25A4, SLC25A42, SLC5A7, SMCHD1, SMN1, SNAP25, SPEG, SQSTM1, STAC3, STIM1, SUCLA2, SUCLG1, SUN1, SUN2, SYNE1, SYNE2, SYT2, TANGO2, TCAP, TIA1, TK2, TMEM43, TNNT1, TNNT3, TNPO3, TOP3A, TOR1AIP1, TPM2, TRAPPC11, TRIM32, TRMT5, TWNK, TYMP, VAMP1, VCP, YARS2

Column: 41467_2023_39247_MOESM3_ESM.xlsx-Supplementary_Data_15-Unnamed_1
Caption: (protein-truncating (PTV), missense, or synonymous), and further on deleteriousness score for missense variants (Fig. **1**)  Supplementary Data 1-19
Genes (198): ABHD5, ACAD9, ACADM, ACADVL, ACTA1, ADSS1, AGK, AGL, AGRN, AHCY, ALDOA, ALG14, ALG2, AMACR, AMPD1, ANO5, ATP1A2, ATP2A1, ATP7B, B3GALNT2, B4GAT1, BAG3, BIN1, C1QBP, CACNA1S, CASQ1, CAV3, CCDC78, CFL2, CHAT, CHCHD10, CHKB, CHRNA1, CHRNB1, CHRND, CLCN1, CNTN1, COL12A1, COL13A1, COL6A1, COL6A2, COL6A3, COLQ, COQ2, COQ4, COQ7, COQ8A, COQ9, COX15, COX20, COX6B1, CPT1A, CPT2, CRPPA, CRYAB, CTDP1, DAG1, DES, DGUOK, DNA2, DNAJB6, DNM2, DPAGT1, DPM1, DPM2, DPM3, DYSF, ENO3, ETFA, ETFB, ETFDH, FBXL4, FKBP14, FKRP, FLAD1, GATM, GBE1, GFER, GMPPB, GNE, GOSR2, GYG1, GYS1, HACD1, HADH, HADHA, HADHB, HMBS, HNRNPA2B1, HNRNPDL, ISCU, ITGA7, KBTBD13, KCNJ2, KLHL40, KLHL41, KLHL9, LAMA2, LAMB2, LARGE1, LDB3, LDHA, LIMS2, LMNA, LMOD3, LPIN1, LRP4, MAN2B1, MAP3K20, MATR3, MCM3AP, MEGF10, MGME1, MICU1, MPV17, MTMR14, MUSK, MYH2, MYH3, MYH7, MYL2, MYO18B, MYOT, MYPN, OPA1, OPA3, PDSS2, PFKM, PGAM2, PHKB, PLEC, PNPLA2, PNPLA8, POGLUT1, POLG, POLG2, POMGNT1, POMGNT2, POMK, POMT1, POMT2, PREPL, PUS1, PYGM, PYROXD1, RBCK1, RNASEH1, RRM2B, RXYLT1, RYR1, SCN4A, SGCA, SGCB, SGCD, SGCG, SIL1, SLC16A1, SLC18A3, SLC22A5, SLC25A20, SLC25A3, SLC25A32, SLC25A4, SLC25A42, SLC5A7, SMCHD1, SMN1, SNAP25, SPEG, SQSTM1, STAC3, STIM1, SUCLA2, SUCLG1, SUN1, SUN2, SYNE1, SYNE2, SYT2, TANGO2, TCAP, TIA1, TK2, TMEM43, TNNT1, TNNT3, TNPO3, TOP3A, TOR1AIP1, TPM2, TRAPPC11, TRIM32, TRMT5, TWNK, TYMP, VAMP1, VCP, YARS2
